Paper: PMC12830205
Source: Rummagene, which extracts columns of genes from supplementary tables. Genes are given as human symbols even where the study used another organism, and not in the table's order.

Column: main.nxml-Table_3-Gene
Genes (13): ATP1A1, ATP2A2, ATP2B1, CAV1, ITPR1, ITPR2, ITPR3, ORAI1, RYR2, SCNN1G, SLC4A4, SLC8A1, TRPV6

Column: main.nxml-Table_5-Unnamed_0; main.nxml-Table_6-Unnamed_0; main.nxml-Table_7-Unnamed_0; main.nxml-Table_8-Unnamed_0; main.nxml-Table_9-Unnamed_0; and 2 more
Genes (12): ATP1A1, ATP2A2, ATP2B1, CAV1, ITPR2, ITPR3, ORAI1, RYR2, SCNN1G, SLC4A4, SLC8A1, TRPV6
